Gene lists read by software from the paper's tables and supplementary files (Rummagene). Names were converted to human gene symbols, whatever the organism studied; row order is not kept.

Genes (5): ATF4, ATF6, DDIT3, EIF2AK3, GAPDH
Column: antioxidants-15-00100.nxml-Table_1-Gene

Paper: PMC12837182
